Gene lists read by software from the paper's tables and supplementary files (Rummagene). Names were converted to human gene symbols, whatever the organism studied; row order is not kept.

Genes (2225): AKAP8L MFAP1 MED26 NSUN2 EPB41L2 GMPR2 HCFC1 GPRIN3 PCYT1A H1-10 CYTIP SRSF3 SVIL NOTCH2 NSMCE3 CTNNA1 LARP4 PSD4 PANK2 HNRNPA2B1 SH2B3 METAP2 HP1BP3 RBM14 BCL10 DDX23 RASGRP3 CCDC9 EVI5 CDK16 PRAG1 FBXO4 RPL19 SAXO6 PIK3AP1 GTPBP4 SPN RUBCN MPHOSPH8 RING1 HAVCR2 BCOR DDX42 ATXN1 ZGPAT SURF2 WDR91 U2AF2 PHF11 TGFBI UTP14A DNM1L AHCYL2 WDR13 OCIAD1 LTV1 NUP98 CDK7 SLC26A6 PPIP5K2 SRPK1 PIK3R6 ITPKB ZHX3 TOR1AIP1 CCDC97 ZSWIM8 CHMP7 ATXN7L3 KCTD12 LILRB5 CC2D1A HSD17B4 DEF6 RBM8A EEA1 MAST2 LEMD2 GPBP1L1 ANKRD13D RBM15 FYCO1 OTUD1 RALBP1 PBX2 HEBP2 IFI16 RPS3 CCNY QRICH1 ARHGAP9 PRKD3 NRBF2 AIMP2 ADNP PRDM2 DCAF8 SPAG9 SEC16A DOK2 WDR43 RIC1 CTTNBP2 ARL6IP6 CDC5L SLC19A1 NUF2 CCT2 UBA1 PPFIBP2 FNBP1 FGD2 NFRKB GAB1 BTBD9 COPRS PRKCB SCAMP3 ZDHHC5 PARP8 STARD10 ELAC2 DENND4C TRAPPC14 WDR4 BRPF1 INTS10 HACD3 PLEKHM3 SRSF7 CTDP1 ANAPC1 XRCC1 COPE TRAF3IP3 TOM1 RABGEF1 SIRT6 EIF2B5 TSLIG2 HSF1 CCP110 CARHSP1 TRERF1 SUPT5H MLLT6 RPS6KC1 PNPLA6 CHAMP1 AVEN CCDC9B NFIA PCBP2 PFKL MREG ZFP36L1 EXOC1 USP42 KHNYN MRC2 NAA30 H4C1 MYEF2 ATOSB XPO6 RAPGEF1 TRIM36 SNX12 PSMD9 MYADM RPRD1B HNRNPUL1 ARFIP1 SLC12A4 NAB2 HELZ STAT5A PSMD2 AFTPH BAIAP2 FXR2 TERF2 ITPR2 TEX2 SP100 LASP1 SDCCAG8 SAFB TTC7A MAPRE3 LRRFIP2 EPRS1 CAMSAP1 DUSP16 TNFAIP3 UBAP1 HDLBP PHLDB1 EPB41L3 LILRB1 HIVEP3 MAVS FUNDC1 XPC BYSL WDFY3 LRMDA GCC1 ARHGAP17 NIBAN1 ELF1 SUDS3 APTX HSP90B1 TMF1 APC UTP20 ARCN1 NIBAN2 LST1 SPINDOC GEMIN5 SNX29 SGTB PLXNC1 ZNF235 CDK11A RAPGEF6 FGD4 SNIP1 RPS6KB1 NSL1 CIRSR PTPRC AKAP11 TNRC6B KLC2 PFKP CCDC50 RAB12 ZNF853 PACS2 MAP2K2 VAMP4 GOLGA1 PAN3 PCM1 SAMSN1 STX4 GOLGA4 IWS1 SRSF2 IARS1 BCLAF1 MAPKAP1 TRIM21 STXBP5 MYBBP1A ITPRID2 SRRT UVSSA PSEN1 SLAIN2 MDC1 NCOA7 SNX1 NFAM1 ESYT2 NEMF SRSF4 SNAP23 ZCCHC8 EEF2 STK26 CRYBG3 WDR47 PGK1 RPS6 CAPZA2 MED12 TPR MRE11 WDR55 MCM2 PAPOLA CTPS1 SNRNP200 FAM234B REPS2 RAP1GAP2 SNX5 OXR1 TACC3 STX12 RANBP2 PLEKHO2 MCM9 SRGAP1 DDA1 CDCA5 PSMD1 PSMA5 MORC3 GCC2 PDLIM5 RPS6KA4 PBDC1 SDAD1 PI4KB TASOR PRRC2B ZBTB7A HIRA FAM174C PPP2R5A KRIT1 POU2F1 TBC1D10B ERC1 PLEK RSF1 SRP72 DDI2 YBX3 SHARPIN VCP MPHOSPH10 TMCC1 DDHD1 IFNAR1 MAF1 SCAMP2 CASS4 TRRAP ARHGEF18 MAP3K3 TKT ENO1 HOOK3 DNM2 HDGF ARHGAP18 ARGLU1 AATF USP47 IGF2BP2 RTN4 NOC2L PNISR LIG1 VEPH1 SCAF1 HMG20A N4BP1 TBC1D14 TMEM87A SELPLG AP3D1 NCAPH SEC62 UBE4B SLC4A1AP NF2 ARID1A PRP4K SLC46A1 SNTB2 DCAF5 ZMYND8 GPKOW PTPDC1 WDR44 CUL9 DDX54 YWHAZ SGPP1 EFTUD2 CCDC86 SF3A1 NHERF1 HNRNPU MON2 PAFAH1B2 TCP1 API5 KIAA0930 ASPSCR1 PRPH CBX5 EXOSC9 FLII LIG3 NSFL1C TRA2A SMC4 MYO1F TRAFD1 CMTR1 GOLIM4 PTGES3 OXSR1 REPS1 RASA3 ARAP1 REEP4 INTS1 TAGLN2 BAG6 TOE1 PLEKHF1 IRS2 ABR YIPF1 ARID3A DBNL KSR1 GTF3C4 DOT1L GMIP FOXK1 PATL1 STT3B ZRANB2 MTMR10 ARHGEF1 SAMHD1 VSIR PCIF1 OGFR STIP1 RER1 MAP4K4 STK11 PPFIBP1 UCK1 G3BP1 MIER1 MAP4K5 RALGAPA2 TRIM33 POLR3C ATF7IP ACIN1 ARHGDIB RPTOR SBNO1 EAPP SLC43A3 EIF3B ZNF148 RTF1 UBN1 SMARCC1 SAC3D1 SSB ARL6IP4 CTPS2 LARP1 AKT1 SH3BP5 MGLL CDC40 VCL THRAP3 NFKB2 ARRB1 GPI SYTL3 SFSWAP CRTC3 WRAP53 PIKFYVE SSBP4 TESK2 PIK3R1 EPS15L1 HEXIM1 FBXL20 POP1 UTP18 NELFB RRP12 WDR81 KDM6B CCDC88B PYGO2 DNAJC1 SMAP2 CD2BP2 BLTP1 THOC2 CMKLR1 CDKN1A MTSS1 RRP9 MCRIP1 SLC16A10 SYK RYBP CCAR2 RBM39 CARMIL1 KPNA6 CENPA PLA2G4A ASH2L KDM5A NHSL3 PSD3 NASP SLTM H1-2 ZFYVE16 KLHL22 BLVRA MAST3 FAM91A1 MACROH2A1 ZNF276 GTF3C6 ARHGAP1 TCP11L1 EIF1AD ARHGAP45 CAMKK2 DCP1B NUP50 RUNX3 BIN1 FBH1 BLTP3A PTPN1 PPP3CB ASPH MTMR14 RNPEP PHKA2 TJAP1 DCUN1D4 MAP4K3 IVNS1ABP SLCO4A1 SAAL1 RABGAP1 SSR3 DDB2 NEDD1 PRR12 TP53RK EREG USP8 SLC12A6 HDAC5 PAN2 STK39 CAD SRSF5 CHD4 SMCR8 SP140L SSH1 AGFG1 SPTBN1 MORC2 STK3 TNS3 HYCC2 RIT1 DDX46 TNIP1 FOXJ2 ATF2 IRF2BPL ERGIC3 FOXK2 ZC3HAV1 TNRC18 DDX51 ITSN1 ZNF746 FCER1G MTRES1 ALDOA ARL2BP BRD3 NHSL2 MYO9A ANKIB1 PIK3C3 FLCN WBP4 UCHL3 RBM27 ZNF516 ZNF622 WRNIP1 HERC2 BOP1 XRCC6 RBM15B LSP1 USP20 PDCD5 BBX PARP14 STK4 KLF13 YWHAE SYNGR2 OSBPL2 EHMT2 ACBD5 DENND4A RABGAP1L EVI2B NUDC VPS13C MACF1 IKBKB RILP PHAX ITGAM TNFAIP2 PFKFB3 TFEB FBXO41 DPM1 ETV6 RAI14 ING5 STAT4 TTC4 PIK3R5 RFTN1 ATAT1 MKI67 NEK9 RBM6 COG4 PHF6 CLK3 PRKAG2 TWF1 PAXX CSTF3 SP3 CAAP1 IMPDH2 ADAM17 RRAGC HECTD4 TOMM70 IRF2BP1 ALKBH5 UCK2 EXOC4 ZNF185 DHX57 TMEM87B EXOSC2 ULK1 EXOC7 FRMD4B MICAL3 GAPVD1 ARHGEF6 DMD FRMD8 CBX8 IPCEF1 RPS20 MCM3 SLC1A3 FILIP1L DMXL2 INTS13 MINK1 BNIP2 FBXO42 RABEP1 PELP1 TEP1 SHC1 CCDC88A PTMS TAF3 SLC9A1 G3BP2 USP34 PLEKHM1 ZNF768 TMOD3 FNTA PPP1R12C SP110 KHSRP BAD PPP2R5D PPP1R3D MARCKSL1 ILKAP SMARCAL1 SMARCC2 ZNF655 RPS17 LATS2 DMXL1 NFATC1 DMAP1 IRF2BP2 SSR1 RAN TBCK PGRMC2 RALY PHACTR2 ARFGAP1 LUC7L2 HLA-E RREB1 DSN1 SENP1 EEF1B2 MAPRE1 FASN CNOT12 SH3PXD2A UNC93B1 ATN1 NDRG1 OSBP MIDEAS RCOR3 SLK IL1B WIPI2 DDX41 NMT1 RAB8A NMI SUPT6H NFATC3 SORT1 VCPIP1 MYO1E ANKHD1 VIM CIT ZFR C17orf75 SLC8A1 OSTF1 MAPK1 SDS BCLAF3 GAS7 PHF23 NUP153 MAP2K7 SLC38A12 NUP214 UPF1 EIF2AK4 CORO7 SOWAHC MEF2A TTYH3 MCRS1 FKBP15 NKTR FAM53C DENND5A TIAM1 PIAS1 RUSC2 NOLC1 PDLIM7 AAAS TRAF1 TBC1D2 SLC35F6 MAFB CCDC93 DPYSL2 CCNT2 TMBIM1 PDLIM4 CDK11B RMDN3 PEX14 PLEKHO1 ABLIM1 SYNJ1 MYO9B SPP1 TCF25 PKM BICD1 SPG11 SOS1 INF2 PHF12 KIAA1143 LCP2 MEPCE DOK3 MAN1C1 STK32C CLN3 FGD5 UBR4 ARHGDIA AIF1 SEC23IP TSC2 RIC8A TAF2 GTPBP1 ZZEF1 ZC3H12D SMARCD2 ARFGAP2 LRP1 RGCC CXADR GOLGA5 FES PEX1 CWC25 ATP13A3 PYGL UBR5 CPEB4 SLCO2B1 RBM34 MYCBP2 FRMD4A MAP7D1 RCSD1 LYN GORASP2 CLTC SMARCAD1 GOLM2 MINDY2 FNBP4 TMEM51 MITF SLC39A7 SNX16 CCDC137 TJP2 SCFD1 H1-4 CTR9 SLC43A2 KHDRBS1 TPI1 CEP250 SH3TC1 MTMR12 ARHGAP31 TFPT PUM1 MADD SLC9A9 ZFYVE19 HOMEZ SSRP1 CHCHD3 IQGAP2 ARHGAP22 EIF4A3 RBM26 UBA5 CIC MARK2 PELO SLC4A7 BLNK SORBS3 RGS14 MAX BAZ2B CEP43 CLCN7 YTHDC2 HSPA8 ZNF638 SNX17 RIN1 ITGA5 ALS2 CAMKK1 TCEAL3 TP53BP1 NACA BCKDHA EIF3J TPD52L2 SLC23A2 ABCC1 WDR26 HMGN1 TBC1D22A COPA ROCK2 PHF3 C1orf52 CASC3 CDC16 COPB2 DNAJC5 CCT8 PHF2 TALDO1 FNBP1L IRAK1 CHD3 LUZP1 ESS2 SCYL1 UBTD1 ARHGAP30 DENND1A PUS1 OSBPL3 HAT1 TMEM63B SLC7A8 HJURP SYNRG PHC3 ADD3 PTMA MAP3K7 CERT1 SRSF10 DCAF6 MIB2 DBN1 ATG2B PLCB3 ARHGEF2 PBRM1 NOL8 SET ARHGEF12 SNX2 USP16 BUB1B CFL2 DTX3L WNK1 MSR1 NISCH USP24 NKAP BLTP3B DDX17 CTTNBP2NL TRIM56 FRYL BASP1 CLTA RAF1 CWC22 LYST IFNAR2 NES PRMT3 FMNL2 NEK4 ADSL SLC4A2 BICD2 SUFU U2SURP EIF2A USP7 CLIC1 CHERP APOBR SH3BP2 ATAD2B ZNRF2 RFX7 CETN2 SAP130 L3MBTL3 OGFRL1 GAS2L1 PAK2 EEF1D PRC1 MYH9 LATS1 MRGBP LAT BCL3 GPATCH1 LUC7L ATG13 EPS15 STRIP1 PDCD4 KDM3B C5AR1 MGA TMEM237 ITGB2 TLN1 EIF4B SART1 VPS13D ZBTB1 SLC6A12 HTT SIRT1 MVP VPS26A PALM2AKAP2 TAF12 PARP4 RPS6KA1 CD300A JPT1 ANXA1 FUNDC2 PARP9 UBASH3B RNF146 PHF8 MSH6 PRKAR1B SYNE1 PSIP1 NUCLEOLIN TTC39B USO1 MAP3K5 USB1 BAG3 PTK2B ZYX UBXN7 LUC7L3 SERBP1 RAB3GAP2 GPCPD1 SMN1 ARFGEF2 RBM25 FTSJ3 TPM3 LENG8 FOXJ3 RIN2 CHMP2B SMG6 SCAF11 TXLNA HS1BP3 LAIR1 IKZF1 INO80 HDAC4 TSC1 MYSM1 INTS12 VASH1 HSP90AA1 POLR1G OSBPL11 EFHD2 PIK3CG SH3BP1 USP39 PLEKHF2 PRKAR1A SETD2 SDCBP NAV1 SUN2 LMBRD1 ZNF318 AGPS PACS1 TBC1D4 ATG4B NCF4 HNRNPA1 GIT2 PRRC2A KANK2 NSMCE4A NAGK BCL7C CHD1 RFC1 ARHGEF40 NDE1 WASHC2C CEP131 ATG16L2 MFF SSBP3 ASXL2 AFDN ATG16L1 EIF3A SACK1H TRAF7 TLE3 SIPA1L1 RB1 PDAP1 TBC1D9B DENND1B GSE1 RAB14 DOCK10 CBL SETD1A ALAD PKN1 LMO7 KANK1 ROCK1 DOK1 MICALL2 SMG8 EMSY CLASP1 NBN HUWE1 SIN3A ITGB1 AKAP10 AKAP8 LIMD1 KXD1 CDK12 KLC4 HGSNAT SIK2 TRIM24 NFKBIA POGZ USP14 ABCF1 MEF2C ZNF592 CCNYL1 RRP1B CSNK1D HMOX1 SLC7A6OS ATXN3 ATG9A NCF2 USP32 CLASRP RLIM C2CD5 SCAF8 CDS2 GATAD2B MON1A PPP1R9B PLCB2 PI4K2A ZNF697 AGO2 TRAPPC9 DNMT1 TBC1D9 CLASP2 SAP30BP STX7 PABIR1 LARP7 RPAP3 CEP170 DDX21 KIF1B CERS2 EDC4 EAF1 DOCK11 BRAT1 DOCK2 KL SMARCA4 TP53I11 ASMTL LRCH3 TERF2IP SQSTM1 SRCAP ACACA LIMA1 NELFE ARF4 HMGA1 AIFM1 MYO5A HSPH1 ZCRB1 RANBP1 PDS5B NCBP2 SF3B2 S100A11 YIPF6 LAT2 PML LCP1 PID1 BRD4 CRY2 GUCY1A1 ZC3H14 HIRIP3 HK3 GAPDH SKAP2 SNRK PIP5K1A PRKAR2B PXN CBLB DAB2 TPX2 PDS5A DPYSL3 ANKS1A DTX2 ANO6 MTMR6 POLR3E PDLIM2 JUN FERMT3 NCK1 RIPK3 PRKCD BORCS8 DNMT3A TOX4 ISCU FBXO38 GGA2 ELOA HNRNPLL BCAS3 USP10 CLIP2 RASAL3 WDR70 PPFIA1 VPS51 CDC20 ZC3H13 EIF2S2 CYBA HPS4 RBM33 ARHGEF7 MARK3 DENND1C MAP3K20 RICTOR CHLSN PSME2 PEAK1 AKNA RNF25 RB1CC1 NUMB HACE1 KLC1 STUB1 FLI1 SNW1 PPIG CASKIN2 PRPSAP2 ITSN2 RASAL2 SPG21 FGR NELFA ATP11C DAGLB DNM1 FOXO3 BICRA PCTP SHB STARD3NL IL16 ARHGAP12 GNAS SMG9 DYNC1I2 PEA15 GRIPAP1 HECTD1 GTF2F2 PPP6R1 STRN4 FMNL1 RRP15 BMP2K COL19A1 SH3GL1 MLLT1 RIN3 CD274 NUCB1 CUEDC2 LRRFIP1 SASH3 ARHGEF11 TOM1L2 SIPA1L2 SAMD1 TIMELESS TOP2B TOP2A IQSEC1 DCP1A GAK HSPA4 DOP1B TRPV2 PROSER2 TP53INP1 NDRG2 EIF4G1 MCMBP UBAP2L PRDM1 EIF4G2 ZFP36 SLC16A3 KAT8 ZNF639 YY1 RBMX SUB1 EIF4G3 DOCK8 OSBPL1A MAPK14 NDUFV3 RGS3 PTDSS2 SZT2 RABGGTB INPP5D SMARCA5 DNAJC21 LMNA TKTL2 IRAG2 HNRNPD TCF20 ITPR1 RIOK2 IGF2R PPP6R3 SASH1 PRPF40A PTPN22 BSG MEF2D TANC2 CSF1R RBM47 GPR34 FTH1 ZNF217 EPN2 CHAF1B CRELD2 TNIP2 MAPK3 AP3B1 PLEC TAOK3 PHACTR4 PPP2R5E FGD6 PARN GATAD2A STRN3 ZNF609 MYL6 AHCTF1 OTOP3 SIPA1 C19orf47 CEP128 SLC16A1 ADAR MTF1 AFF4 EVL MAP3K8 PHETA1 MAP1A GPN1 NR2C2 PLEKHM2 ZNF687 DCTN2 FYRD1 GYS1 LRWD1 RASSF2 DIP2B RABEP2 FBXW9 GTF2I SRFBP1 HLTF NEK3 MPZL1 BRD2 RNF34 CPSF7 ANKFY1 GPATCH2L LBR PSTPIP1 LIMK1 EDC3 VAMP3 AAGAB LMNB2 HDAC1 PAK1 TRMT1L KPNA3 PTPN6 ELMO2 LIMD2 RPS6KA3 NCOR1 GPSM3 TREX1 TERF1 LILRB3 STK11IP ACLY EHBP1 WDR59 NBEAL2 GINS4 RAB8B TAF7 RABL6 ACSL4 KLF3 IFNGR1 CHD8 SLC7A7 ARPC5 AHNAK TADA3 CDK17 DENND3 SRSF9 RAB3IL1 EXOC2 ANKRD54 PDXDC1 ADA DOCK1 APPL1 EPB41L1 TRAPPC12 ENSA ADD1 NFKB1 RPS14 ERICH1 RBM7 DLG1 SIGLEC7 PSMB10 DTNBP1 BAP1 GPATCH2 S100A9 MDH1 TPRN MAP3K11 CDV3 RBM5 ARHGAP15 KMT2D SND1 UBAC1 FARP1 RNF123 ACSS2 RAB3GAP1 PLIN3 F13A1 FLNA TNFAIP8 MAP3K1 TNF CNOT2 ZNF652 CDC37 BACH1 CDC27 SYAP1 TBC1D2B SMC3 GAB3 CARD9 RPL29 MTDH CPSF2 GIGYF2 EBF2 ADRM1 CLN6 STRN PGRMC1 UIMC1 BTBD1 THEMIS2 NCOR2 PNP SKIC2 THUMPD1 AKR7A2 CUL4A RHBDF2 SCARF1 PCGF6 KAT6A GGA3 WAS ABRAXAS2 PPID SH3BP5L CYBRD1 CACTIN PHKB SUZ12 STARD13 CCNL1 ZNF326 CCR1 OTUD4 ZC3H18 CPD RAD23A DFFA PPP1R7 FAM133B CNNM4 BCAR3 TNS1 ACTR10 RAP1GDS1 POLD3 SYMPK GNL1 NAP1L4 TAOK1 PPP1R18 C2CD2L DIS3L2 NCKAP5L NCAPD2 KDM1B ARHGAP4 SLC2A13 SLC66A2 GORASP1 WDR75 SRPK2 IQGAP1 PRCC MON1B RRBP1 FSCN1 NUCKS1 PCNP NUP160 BAG4 PRKD2 GCFC2 USP4 NHSL1 PIMREG SIPA1L3 METTL3 SRC PRPF38B TBC1D5 PFDN4 PPP1CA UBTF RALGAPB BIN2 RSRC2 MYO1G ABI1 CCAR1 DNPH1 RAPH1 TMEM115 SKP1 FRA10AC1 THOC5 ITGAV LYSMD2 FAM76B ZC3H4 ARK2N SON TXNRD3 RERE SF3A3 FHOD1 DENND4B EP400 WDR37 C1orf226 COG3 STK10 SBF1 RIPOR1 TANK AAK1 CENPB EML4 MECP2 SLC35B2 CD276 NAP1L1 ARHGAP5 BPTF SLC17A5 RBM17 HDAC7 PRKAA1 PRAM1 CCNK RBMX2 SCRIB APBA3 NOP56 WWOX CXorf38 MYLK TUT7 IRAK4 WDR7 BAZ1B GPATCH8 PJA1 PHIP MED24 SCAF4 CPSF1 RETREG3 ZC3H11A VASP TRAPPC8 LPIN1 HDAC2 OSBPL8 SGTA KANSL2 RAB7A EPS8 PTPN12 WDR11 PYCARD WDR77 TMX1 EP300 HAUS6 TMCC3 TRAF2 PRKAR2A ABL2 SNUPN CHD9 DAPK1 CUL4B NPM1 TMC8 TRIM22 FIP1L1 MPRIP USP15 CYFIP1 COL6A6 CTNND1 PRKCA UNC45A SH2B2 NADK WDR74 BRAF MLF2 KIF4A CDK14 STAT6 ITGA4 SETX HNRNPM VPS4B TNIK MAP4 NCOA5 ARNT PRKRA SRSF6 DOCK4 GLCCI1 CCDC61 TGOLN2 LRCH1 LRRC47 WWP2 SLU7 NEU3 FAM177A1 METTL14 TFE3 UTP3 FNIP1 NRBP1 SH3KBP1 HNRNPA3 DNAJB1 VIPAS39 CTDSPL2 VPS8 C7orf25 RETREG2 ZRSR2 RBBP6 EFR3A MKNK1 PURB SGK3 DHX16 MAP2K4 PALLD RANBP3 KDM1A VPS4A PRPF3 ATXN1L EML3 RAD18 RIPK2 FAM193A CCNH ZFP36L2 UBE2Z GEMIN6 CCM2 BRD7 HTATSF1 AFAP1L1 BRD1 GMDS MAPKBP1 ESF1 CCNL2 MINDY1 PPP4R2 GPS1 ARID5B VDAC1 KIF13B PI4KA WAC ITGAX JUNB RRM2 GRAMD1A SMARCA2 YJU2 PNKP RIOK3 ARHGAP35 MAP3K4 DTD1 ARHGAP21 MBP SNTB1 GIGYF1 RP2 KIF1C RAVER1 CTNNBL1 NCBP3 JMJD1C NIPBL MTFR1L RSL1D1 ZMYM4 DICER1 GPR65 TSC22D4 CYTH4 ILF3 C1orf35 PIP5K1C MATR3 REST PUM2 ANKRD12 ZC3HC1 MAP3K2 CD44 TRIM3 ATXN2 INCENP GTF3C1 DVL3 MAP4K2 TMEM184B SRRM2 PDXK MED1 HIVEP1 PACSIN2 MARCKS GDI2 ACAP2 SHTN1 SPAST DOCK7 DOCK5 DDX55 PLCL1 HABP4 CANX SNRNP70 TPMT EIF4ENIF1 CDK18 CLINT1 NOB1 BUD13 HNRNPK HERC1 KAT7 ATP11A WASF2 PIEZO1 EMD AKAP1 NBAS NUMA1 CDK13 ARHGAP25 MELK ENTR1 WDR20 ASAP1 SLC9A7 LPXN AP1AR SEMA6B LRCH4 SPIRE1 RNPS1 CAPG TBC1D1 NCKIPSD TFG HYCC1 CLIP1 PAF1 PNN ADARB1 ADAM9 AKAP17A EEF1AKMT1 CDC23 SZRD1 ZBTB21 PTPN7 RILPL2 BNIP3L PTGFRN NINJ1 CWF19L2 DYNC1LI1 CC2D1B SPECC1 MDM2 PWP1 HCLS1 XPR1 PLEKHA2 GBF1 CSF1 DKC1 ARFGEF1 PPIP5K1 RPL30 BIRC6 SUGP1 RPRD2 SART3 NRDC EAF2 DCTN1 PRPF38A ZEB2 LMNB1 TMEM134 PFKFB2 CMTM6 PITPNM1 NCAPH2 HPS5 DNAJC17 LARP4B TBC1D25 AKT1S1 STAT1 GPALPP1 KBTBD11 EPB41 FCHO2 TONSL CFL1 CTTN DGCR8 KPNA5 NSRP1 CHAF1A WTAP MAPK6 RAB6A ZFYVE26 APEH TOMM22 FERRY3 PRUNE2 RBSN TRA2B NOPCHAP1 ZKSCAN1 TRIM28 WAPL CTIF HNRNPF GTF2F1 EIF5 YBX1 ASAP2 CDYL ATXN2L KDM2A SLC12A7 PDHA1 MYO18A CD2AP POLR1F RNF113A PLXDC2 PDE4A ICE1 YJU2B SEC31A INPPL1 CDC42EP4 YLPM1 CCDC43 GLYR1 STEAP3 UBE4A HNRNPC ZZZ3 CHMP3 HLCS GMPS NFXL1 PPM1H HSPB1 CEBPZ TESK1 STK24 TMX2 STAM PRRC2C PCF11 TTC33 ARHGAP27 CCDC6 TRPS1 PAK4 CHM NOP2 POLR1A RBM10 BCL6 EPN1 RPGR CAST AKAP13 WBP11 PAG1 PPP1R10 RCC1 TAF6 KIDINS220 HOMER3 PKN2 DDX20 ANP32B TRIO DEK NECAP2 GOLPH3 GOLM1 TRIP10 TLE4 ANLN BORCS6 FAM234A H1-5 YRDC BLOC1S3 EEF2K MICAL1 LRPAP1 SF3B1 CBX1 SRRM1 GRWD1 THOC1 BAZ1A NFIL3 PANK4 TMPO SSH3 ALDH1A1 PIK3C2A CBX3 EHBP1L1 DNAJC2 PA2G4 SP1 APBB1IP YTHDC1 ARAF STIM1 MTMR1 CDC42BPB CHRAC1 DYNC1H1 EXOC8 TCEA1 C9orf78 SREK1 WDFY4 PRKAB1 VPS50 PTBP1 MSN MAP1S ATP2B1 RAD9A WWC3 TFIP11 RGL1 UTRN RALGAPA1 S1PR2 CPSF6 PARG TYMP KMT2B MAPRE2 SRSF11 DENR FNDC3A NCOA2 DIDO1 PPIL4 RTN1 RBM12B NFATC2 KCNAB2 SPEN BOD1L1 GAB2 WARS1 SLX4 MAP7 ERBIN CAMSAP2 SIRT2 FGD3 STMN1 XRN1 ERF NUP93 SUMO1 RPA1 RFX5 AMPD2 LSM12 NIN VAT1 BABAM1 PCDHGC3 CD33 BRD9 RAD23B NFATC2IP COASY MICALL1 F11R SAE1 LRBA NMD3 RANBP10 NUFIP2 NDRG3 MTMR3 ARID4B AEBP2 VDAC2 FAM53B RELB MAK16 FAF1 SURF6 CLNS1A QSER1 MIEF1 UBE2J1 UFL1 INPP4A GIT1 AGAP3 EIF6 WDR33 GTF3C2 LSM14A ZNF106 UBE2O XRN2 CAP1 MARF1 PDIA6 KRI1 DDX24 TNFRSF11A SF1 NAF1 ZNF830 MFSD6 NFIC APIP ELF4 HDGFL2 DCP2 PAGR1 PTPN2 EEPD1 PGAM1 EIF5B FYB1 RNF213 VIRMA CRTC1 PPP1R12A RAB11FIP1 TRIP12 ZC3H15 SPHK2 CHFR SRSF1 PHRF1 PECAM1 SMAD2 PRKACA ANXA4 ATG4C FXR1 RNF20 EBAG9 LEO1 POLR2A UCKL1 EME1 GRK2 SETD3 PPHLN1 SMG1 PPP4R3A MSL3 TCOF1 ANKRD17 ATRX TAMALIN PABPN1 RELCH PRPF31 XRCC4 IL1A PWWP2A
Column: Table_3.xlsx-vs_DMSO_ctrl-Unnamed_4
Caption: 4 replicates in one condition, with more than 5,400 sites for each condition ( **Supplementary Table 3**)  Click here for additional data file

Genes (2281): PRPF31 SP3 CNOT2 KRI1 PFKFB3 ARCN1 IGF2R RIOK2 TUT7 LAIR1 DYNC1H1 PDLIM2 HNRNPA1 RBMX LRCH1 CHLSN ELAC2 CORO1A MARK2 ESF1 PRKCA MYCBP2 PPP4R2 CDV3 MELK BRD3 GPSM3 PDLIM5 CHTF18 DCUN1D4 IFI16 OGFR SLC6A12 CARHSP1 TASOR CDC42BPB SUFU DDX24 TFG RBM12 CLN3 DIP2B BCL6 DENND1A FHOD1 TPD52L2 ENO1 STMN1 KDM2B UNC93B1 GATAD2A GPATCH1 SAP130 PDS5A RANBP2 AKAP1 RAD23A MTMR12 ATG9A HABP4 ACTL6A SNX18 PTK2B GPR65 PSIP1 SSRP1 ASAP2 NUP153 IRS2 NUP98 SIPA1L1 DNPH1 NCOA3 MTMR9 MRGBP NBEAL2 XPC TIAM1 SLC12A4 SNX1 FRMD4A ING5 RUSC2 HP1BP3 WIPI2 KIF1C SEC23IP GAK APEH ELMO1 FCHO2 RANBP10 PML NHSL1 AFAP1L1 PPID MEF2D ARFGAP1 DFFA AKAP8L SIRT1 SRFBP1 VPS53 CPSF2 ITPR2 CRY2 MPRIP WASHC4 LRRC47 PSD4 SETD2 RTF1 KDM5A EVI2B ZNF746 DKC1 FLI1 HCFC1 ARL6IP6 HPS5 BSG MAP1S SLC8A1 MARF1 SKAP2 FLNA PANK4 NIBAN1 HDAC2 VIRMA MOB1A DCAF5 ZCCHC17 DDHD1 LILRB5 MAP2K4 CAP1 MTSS1 MFAP1 CAPZA2 MAF1 PSTPIP1 TAF3 FUNDC1 PIK3R1 IRF2BP2 SGK3 ZFR ZC3H18 RNF169 ABR MTMR6 AKAP10 TRIO PLEKHM2 BCL9L PBDC1 AGAP2 GGA3 NCOA2 AAK1 IQGAP2 PAXX ERCC6L IARS1 GEM ATXN1 RGCC MIER1 MON1B ATXN1L PFKL PID1 SYNE1 SMG8 PTPN22 USP8 DDX51 UBAC1 IRF2BPL RUNX1 SRSF4 AP3D1 TJP2 PKN2 TSC22D4 CHD9 SRSF3 DCTN1 PAFAH1B2 GRK2 STXBP5 DTX2 CROCC GIT1 RRP1B PCNP MCM9 AHNAK MINDY2 PHF11 SIN3A CDK7 CHMP7 HTATSF1 FLVCR1 POLD3 RABGGTB ATP13A3 GGA1 WDR7 EVI5 HSPB1 USP10 PLCB3 CAMSAP1 PLEC BMP2K VIPAS39 S1PR2 SCAF8 ADSL EPB41L2 TRIM22 BTBD1 GCC2 MYO1E C2CD2L MAST2 YTHDC2 GTF3C4 PDCD4 CLTC TNFRSF11A DMXL1 ZRANB2 SRPK1 UCKL1 PPP6R3 HDAC4 ZNF235 SUGP1 ARL6IP4 CDK16 PUS1 RALY INPPL1 SPAG9 RABGEF1 ZFYVE16 AIFM1 SPN STK10 RILPL2 SLC39A6 SYNRG BLNK FRA10AC1 SATB1 CHRAC1 RAB6A SLC12A7 CACTIN KHDRBS1 YTHDC1 METAP2 FNBP1L SLC16A3 METTL3 CUL4B PIK3AP1 MEF2A ARID4B LRP1 UCK2 RBM7 VASH1 MTDH DDX20 NUCB1 NF2 GBF1 PARP14 DCAF6 SSH3 DTD1 BIN1 PRKACA H1-10 NSMCE3 GMPS CD33 NUMB SLC35H1 TONSL STIP1 COPE TWF1 EIF4B USO1 STARD13 KIF13B CD274 NFAM1 RTN4 ROCK1 SMN1 PPIG SEC62 FBXO4 CENPA ARAP1 RUNX3 ZNF655 PAK1 CNNM3 PGK1 AGAP3 LIG1 EXOC1 EEF1B2 WDR26 WDR43 SPAST ARHGEF1 RRP12 BRD4 ZNF618 THOC5 NOC2L ARNT KIF1B NCBP1 EMSY XRCC1 BLTP3B SLX4 NFIC DIS3L2 TYROBP AMPD2 NFATC2IP ARHGAP22 ZNF652 MCM2 EIF1AD XRN2 NOLC1 CDK14 BCL7C TFIP11 FRYL HNRNPD GOLM2 CTTNBP2NL PIP5K1C PRRC2B AVEN SLC26A6 SF1 SBNO1 OSBP ARHGAP21 GIGYF2 HERC1 ARRB2 BTBD10 SF3B2 DUSP16 AFTPH SCRIB HDAC5 WAC RBM15 RGS12 DDX23 ARHGEF18 MAP4K5 LMNB2 RAP1GAP2 MRE11 PABPN1 TRIP12 SNX9 DENND1C SSBP3 UTP20 U2AF2 HLCS STAT6 LMO7 MAPRE3 PHRF1 GINS4 PRPF38B UBASH3B NFRKB UBA1 RP2 OTUD4 NDRG1 APOBR USP7 SRSF10 PIMREG ENTR1 POLR1F BASP1 GCC1 PNN AAAS HYCC1 DOCK8 PURB TPRN TAF2 SLC30A1 MAD1L1 EXOC8 BAZ1B UFL1 TAGLN2 SNW1 TTC7B NHSL3 NCOA7 SDCCAG8 PDLIM7 TCP1 SLC7A7 ZNF106 TBC1D2B PPFIBP1 SLC16A7 FRMD4B BCCIP ZKSCAN1 PACSIN2 GP1BA AKNA SNAPIN STK39 TRAPPC14 ACAP2 YIPF6 TAOK1 PHACTR4 SMARCAL1 TRAF2 SP1 SYAP1 MYSM1 TPMT EEF1D STK4 C1orf226 EIF2B4 ITGA4 ARGLU1 GPBP1L1 GOLGA4 PYGL ITSN1 SOWAHC DNM1 TBC1D14 KAT2B AP3B1 USP5 SYMPK ARFGAP2 FSCN1 RILP CRELD2 ABCF1 WDR47 TBCK GNL1 PDHA1 AHCTF1 DAXX WDR13 CLEC16A C19orf47 H1-4 RABGAP1L CIT KLC2 HMGA1 RIOK1 PSMB10 TESK2 MARCKSL1 CXorf38 POLR1A DDI2 S100A11 TKTL2 RAB12 TMF1 TGOLN2 ZNF148 ATF7IP COG3 STARD3NL BORCS5 TOMM70 FAM117B PAG1 ADAM17 G3BP1 UIMC1 TXNRD3 LBR PPP1R12A MTMR14 MLLT1 PPP6R1 CASKIN2 UBE2O IL1B PPP4R3A KIF4A CPSF7 ZC3H7A SP100 RASAL2 SIPA1L2 MTMR3 RASAL3 WDR75 SAC3D1 STX12 PTBP1 RANBP3 PSEN1 FBXO42 TTC4 FNTA TP53I11 MPZL1 ZNF592 SRSF6 SHKBP1 GLYR1 NUCLEOLIN NAF1 BCKDHA UTRN SOS1 MORC3 JUNB TRERF1 BUB1B MGLL TMEM51 PHF12 DBR1 PAN2 ARHGEF7 TMX1 AKAP11 EEF2K KTN1 RAD9A YWHAZ DNM2 CHM ARHGAP4 RIN2 WDR33 MESD GPR183 VAMP3 MED12 AATF SYNGR2 MYO1C FTH1 PBXIP1 LRRFIP2 PTPRC NPM1 ZC3H13 BICD2 ARFGEF1 CMTR1 CAMKK2 SH3BP5L TBC1D22A TRAF7 WWP2 JMJD1C PI4KB BCOR FAM234A OSTF1 BRD2 DNAJC2 OSBPL3 HMG20A HNRNPUL1 U2SURP ARID1A NUCKS1 DNAJC17 GMIP RPL30 RBM5 HIVEP1 OSBPL1A TSC2 RAB3IL1 DEF6 RPA1 YY1 UNC13B CEP43 TMCC1 SNX30 KRR1 OCIAD1 MICAL1 RBM23 SDS TYMP OLR1 LYN EIF5B CAD SDC2 NCK1 PNPLA6 HSPH1 CRYBG3 OXR1 GDI2 MAPK1 NAP1L4 CDS2 RPS20 GAPVD1 FNBP4 AKAP8 PRCC EFR3A CDK18 ATN1 ANKLE2 SART1 WASF2 ARFIP1 EXOC4 PSME3 HDGF GTF2I PRP4K SART3 LEMD3 IQSEC1 PPFIA1 RBM15B SMARCC2 OGFRL1 MYO5A MTMR10 GTF2F1 ATP2B4 NAP1L1 ANKS1A PI4K2B APIP HEBP2 RREB1 HSF1 GATAD2B HCLS1 CCT2 TACC3 EIF3B RBM39 TMEM63B PRC1 BCL3 PTGES3 TPR ADAR CCDC61 RPS8 TEP1 CCAR1 KDM1B HPS4 UBR5 RUBCN ATG16L2 RIC8A STK11 H4C1 NFATC2 CTR9 DOCK5 RIN1 PPP2R5E ATG4B PPHLN1 API5 ACSL4 NCF2 NDRG3 FOXK1 THOC2 NUP88 ARHGAP30 THRAP3 WAPL CEP170B C5AR1 MAN1C1 LRWD1 MSR1 PEX1 CDC40 NFKB1 PARVB FMNL2 CNOT4 CLIP2 CHMP2B KANSL1 WDR91 PNP PITPNM1 TESK1 ATR SLC16A10 BCLAF3 SNTB1 IWS1 SQSTM1 IRAK1 ARHGAP35 LAT ATG13 BCLAF1 LAT2 RAPGEF1 SCYL1 ARID5B ARHGAP25 IL16 NFKBIA MYO9B RSF1 HNRNPA3 INF2 CCM2 RPS6KA3 SIRT2 USP47 CTNNA1 USP34 RIPK3 EML3 MGA ABCC3 CSRP1 PRPH RBM47 EP400 TRAPPC8 RSRC2 MON1A ERF CD276 DTNA PPFIBP2 APBA3 ANKIB1 VCPIP1 ZNF318 UBAP1 VTI1A FYN CDC20 PTDSS1 KPNA3 ARHGAP45 NMI WNK1 TOMM34 ARFGEF2 NCKAP5L NAGK TRIM24 PPP1R9B GPI MED26 PGRMC2 PSMD2 IRF2BP1 DDX10 KCTD12 APTX RERE ZFP36L1 NBAS PAPOLA ASAP1 RNPS1 DOCK11 VAMP4 HEXIM2 THUMPD1 USP4 GAS2L1 ADD3 BZW2 NLRC4 ITGAM CASC3 PRKAA1 SYK LUC7L2 PUM1 ZMYND8 EXOSC2 RICTOR REPS2 EPB41L3 ZNF830 MAPK8IP3 RAP1GDS1 RAD23B MLF2 DDX46 PHF10 ARHGAP15 UPF1 ASMTL GPHN ZMYM2 COASY SACK1H KPNA6 PRPF40A CHFR PCBP2 RHBDF2 ELF4 HELZ ZC3H12C CDKN2AIP PFKFB2 POGZ TKT TOP2B RNF123 UTP3 MDH1 MIA3 RAN SKIC2 VDAC2 EIF3A PATL1 HOMER3 SP110 DIAPH1 PALM2AKAP2 VPS4A IQSEC2 CLCN7 RBM12B ATP11C CTDP1 ZHX1 PLCB2 KANK2 MPHOSPH10 PLA2G6 FOXJ3 EPN1 RFFL ZCCHC8 PREX1 RSBN1 GPN1 RBM34 FAM133B SRRM1 AFDN SBF1 SAP30 SRC KDM6B CTTNBP2 CDK11A AGFG1 WDR70 TMOD3 CLASP1 CXADR PARP9 MEPCE SGTA RBM10 NOB1 MAP3K4 DMXL2 TANC2 TNS3 TCP11L1 UBXN1 EDC4 SNX2 PHETA1 ZNF853 NADK STX4 SH3BP2 SDCBP PLEKHA2 PPIP5K1 RAD18 CLNS1A LYSMD2 CEP76 NUP50 ARK2N ADAM9 ATG4C ATXN3 CDK11B LMNA SREK1 SIRT6 JUND DNAJC21 LATS2 SAFB ATRX RILPL1 SERINC1 LMBRD2 MAPKBP1 ITGB1 SPEN NEK9 EDC3 BPTF NKAP NBN GTPBP4 MREG ZNF185 BRD9 MEF2C SAE1 TBC1D10A DPYSL3 UTP14A ISCU WASHC2C RB1 ITSN2 PPP1R3D ILF3 PTPN7 IQGAP1 USP24 DBNL PPIP5K2 PLEKHO1 TOM1L2 PI4KA SSR3 ZMYM4 BCL7B HMGXB4 PHF23 SH3GL1 RBL2 VPS4B RFC1 S100A9 DICER1 G3BP2 WDR59 CCDC166 SNX29 MDC1 EXOSC9 PACS2 PLEKHO2 ANKRD17 LRCH4 HACD3 TPI1 GMDS FAM110A ASH2L DENND4A ATM SNX6 ERC1 DCP1A DENND4C SLC2A9 LRRFIP1 ZFYVE19 MLLT6 LPXN RAPGEF2 PHIP METTL2B ZBTB40 CCDC9 GAPDH AP1M1 RGS3 SRSF7 ZBTB7A LMNB1 GOLM1 RALGAPB HNRNPDL CARD9 SLC4A1AP RRBP1 SYNJ1 XRCC6 SAMSN1 SMARCA2 ETV3 BAIAP2 DHX9 ERICH1 NUDC KDM3B NFKB2 PEX19 CCDC43 DAGLB SURF6 HSD17B4 CNOT12 SASH1 SNRNP200 MAK16 NCOR1 SH2B1 USP42 NOP2 DNMT1 BUD13 PI4K2A SRSF9 NUFIP2 PALLD PELP1 ARHGAP18 FASN OSBPL11 EAF1 SH2B3 PHKA2 MED24 TBC1D8 FYCO1 INTS10 FAM193A SMC3 EPN2 PRPSAP2 TBC1D4 LUZP1 HNRNPM TNS1 WRAP53 ADNP EVL HIRIP3 SLTM CTDSPL2 TGFBI ANKFY1 LARP1B SNX12 MINK1 PRKAR2B TTC39B RAVER1 GAS7 ILKAP NCBP3 VPS25 IST1 TFE3 AIF1 MATK FOXO3 ABCC1 ARHGAP1 EIF2B5 CAST KIAA1143 TMEM87B PUM2 AKT1S1 SP140L CHMP3 LIMD2 FLCN PRKAR1A AHCYL2 UQCRC1 PPP1R18 CFL2 COL6A6 HEATR5B PSMA5 CHD8 H1-5 EIF2A TRIM36 FAF1 KPNA5 SLC43A2 GPR84 SH2B2 YWHAE PKN1 ZNF622 NOTCH2 ARHGAP12 PRKAG2 IPCEF1 PPP3CB MYO1G HDAC1 MAP7 SLF2 PLEKHF1 VPS8 CDC23 GAB2 TNF MBP ATAD2B BLTP1 PFDN4 HK3 ESS2 BCL10 SF3A1 WDR37 SZRD1 H1-2 TOM1 MADD SLC1A3 SNRNP70 VIM GIT2 CTTN PCM1 JPT1 EIF3G COPRS FRMD8 STK32C LMBRD1 TBC1D25 ANKHD1 SUPT5H HNRNPU EIF3J HVCN1 FAM53C LRBA SDAD1 RPS3A GAB1 SLCO2B1 ARHGAP24 ACSS2 STRN3 HSPA4 FERRY3 TRIM3 SGTB SCAMP2 FAM91A1 ARHGEF2 TRIM21 MTFR1L ADAM10 RRP8 TAF12 SCAF4 CAMKK1 RALGAPA2 REPS1 EEPD1 LENG8 SLC46A1 UBA5 TCOF1 CLTA DHX16 SIGIRR ELF1 SIGLEC7 TRAFD1 DOK3 GAB3 MSN C7orf25 PRKCD INCENP VCP DAPK1 LCP1 CAMSAP2 NEDD4L NEDD1 ATF7 CDK12 MYO18A CCNH MAPKAP1 PDCD5 TRIM28 ASXL2 C9orf78 MCRS1 CCDC97 CD2BP2 MAP1A TRIP10 KMT2C EME1 MPHOSPH8 AKAP13 TMPO PRKCB BNIP2 NOP56 TLE3 TMBIM1 SCAF1 GRWD1 SRPK2 CAAP1 BAG3 NEK1 ZNRF2 APC RCC1 EP300 RER1 KBTBD11 FOSL2 SEC61B PHC3 AKAP17A SPP1 STAT5A MVP CRK ATP2B1 ARHGAP27 MYEF2 PRRC2C EIF5 TBC1D10B FGD2 AKR7A2 RETREG2 USB1 ABI2 SSB LIG3 CCNT2 NF1 PRKAR2A TBC1D9 PPM1H ARHGEF11 ACTR10 PPP1R15A PBRM1 PLA2G4A CYTH4 LARP4 ZFP36 CAPZB BCL2L13 TUT4 FKBP5 ATXN2 CHAF1B C12orf43 GLCE SRSF5 ITGB1BP1 LSM14A RRP9 SLC66A2 PIK3CG CAPG HAT1 CLINT1 NIN PLEKHM3 BAG6 KMT2A C2CD5 NUP62 LYAR RABL6 RAB3GAP1 UBR4 TBC1D5 ARF4 SON KCNQ1 OPTN SMG6 IER3 YTHDF2 ITPR1 NASP VPS13D TRAF1 RFTN1 CWC25 RNF20 CDKN1A GCFC2 SLC19A1 FAM76B HUWE1 DYNC1I2 KRIT1 EIF4G2 FNBP1 PROX1 NCAPH2 GALNT7 SSH1 RFX7 CEP131 DDX21 UBTF CHERP ZCRB1 LIMA1 PA2G4 KLHL22 PHF2 VAT1 PPP2R5A HOMEZ USP39 SETD1A DPYSL2 TCF25 RTN1 RGS14 PRKAB1 PAPOLG TERF1 CHD1 AIDA KLF13 MAP3K2 MYO1F SUPT6H SLC16A1 LPIN1 TRAPPC9 CTPS2 PBX2 PARN CCNL1 GTF2F2 GLCCI1 DBN1 GTF3C6 LIMK1 ETV6 SENP7 STX7 DHX57 IBTK LAS1L RELCH WDFY4 PDXK SLC9A7 TNRC6B RALBP1 ULK1 EMD FBH1 ATP11A USP32 USP16 DHX8 BACH1 UTP18 NAV1 FKBP15 BNIP3L PARG SNIP1 CIRSR HOOK3 KANK1 KATNA1 TNIP1 ZC3H11A LRPAP1 MDM2 PCYT1A SCIMP ZRSR2 PWP1 VPS26B MAP4 TMEM87A PAK2 SCARF1 SNX16 SEC31A TEX2 ADD1 ZC3H15 ICE1 PXN JUN CETN2 CYBA AKT1 CCDC93 FCER1G BOD1L1 ZC3HC1 ZNF768 SLC23A2 CDC37 NUP155 CCNK ABI1 N4BP1 SKA3 IKZF1 PPP1R12C NT5DC2 UBE2Z GPR34 FILIP1L TRIP11 TAF7 NUF2 BOP1 ZNF326 GOLIM4 HSPA8 PLIN3 EHBP1 SPIRE1 CFL1 GRIPAP1 MAP7D1 BTBD9 NDRG2 RNF213 SPG21 STARD10 STRN4 RBM25 IGF2BP2 EXOC7 NUP160 SHTN1 RPS3 MFF TAF6 RASA3 PHACTR2 GTF3C1 BIN2 CCR1 NSRP1 SMC4 ITPRID2 EHMT2 BLVRA SNAP23 SVIL CHAF1A MAP4K2 CCNL2 EAPP TRIM33 GOLPH3 PGAM1 SLA TANK ACLY C2CD3 RPS6KC1 AEBP2 MAPK14 C17orf75 SFSWAP MAP3K11 CDC16 NKTR IRAK4 GORASP2 YBX3 SLU7 CLASP2 TRPS1 NCOA5 FMNL1 MYL6 SNTB2 DPM1 TNRC18 GPS1 NAA30 SMCR8 CDCA5 PTPN2 RIT1 WBP4 VCAN KLC4 SNX17 CPSF1 PPP1R7 HBP1 STK24 CBX8 LEO1 ARHGAP31 MAP3K7 CDC27 NCOA1 NELFE CPEB4 VPS51 RPS6KA4 PROSER1 ITGAV EXOC2 FYB1 STAT1 MECP2 HNRNPF TRPV2 RNF31 PTMA POU2F1 WRNIP1 MICALL2 NCKIPSD THEMIS2 HS1BP3 AAGAB ITGB2 DCAF8 CBLB ANKRD12 TRA2A ESYT1 TMEM184B LUC7L DOK2 MAP3K5 HECTD1 NHSL2 NMD3 ESYT2 NOL8 SLC39A7 ATF2 BTK POLR3E NCF4 TNIP2 NELFB SLC9A9 DSCAM NCAPH MON2 SH3PXD2A YRDC NR3C1 PCIF1 TMEM237 PHAX ZC3HAV1 RBM8A VCL NOPCHAP1 PNKP FTSJ3 PHLDB1 LARP1 PECAM1 UBN1 RBM14 PHF3 PIKFYVE RPS6KB1 CSTF3 PIK3C3 CLIP4 SPTAN1 FMN1 CUEDC2 SLC4A2 MAX CTNND1 LCP2 HSP90AA1 SET ATOSB ACACA KLC1 RPRD2 CCDC6 YIPF1 PARP4 ARHGAP17 UNC45A TTC33 SRSF1 LSM12 YBX1 SHARPIN CCT8 DGCR8 CBX1 TSSC4 WBP11 STRIP1 L3MBTL3 DOT1L ZNF316 GNAS PABIR1 ACIN1 RAB8B SPATA2L ZC3H12D SIPA1L3 CANX RMDN3 CEBPZ EIF4G1 INTS1 MED1 CPD TCEA1 SCAF11 WDR44 CTIF NRBP1 ITPKB WAS RALGAPA1 RANBP1 MITF DMD SRSF2 TOE1 TXLNA NMT1 OTUD1 STK11IP USP20 SLC4A7 NUP188 KDM1A TLN1 PEA15 TAMALIN PHF8 LATS1 MAVS PPIL4 DLGAP4 NECTIN2 CCP110 SETX CLK3 TMC8 HDAC7 KAT8 NSL1 EIF4G3 CC2D1A PTPN1 GPATCH2L BAD SERBP1 TRA2B FAM174C TERF2IP EPB41L1 GIGYF1 RNF113A CUL9 DLG1 TGS1 NHERF1 FEZ1 BIRC6 SPHK2 RRAGC DCP1B PGRMC1 PRPF3 DNMT3A PLEK FADD TMX2 CTNNBL1 SF3A3 ANKRD54 RCOR1 CHD3 PTPN6 INPP5D UBXN7 TNFAIP8 MAPK6 FARP1 STUB1 SKP1 WARS1 ZNF687 ZNF609 WTAP RABEP1 SMAP2 RPTOR CBL STIM1 SAFB2 DOP1B NSFL1C UBR1 XPO6 MAP3K3 CERS2 AIMP2 LTV1 MAP3K1 ASPH SLC35B2 PDAP1 ARHGAP9 FIP1L1 KL FERMT3 NISCH NSMCE4A KDM2A FOXK2 APBA1 PRAG1 FES KIF13A USP15 MORC2 WDR62 PLEKHF2 PSME2 ANO6 PLXDC2 CHAMP1 LPIN2 TDRD3 PYM1 UHRF1 HAUS6 PRKD2 EIF2AK4 RBMX2 SHC1 PTGFRN MAP4K4 AGPS GPATCH8 TRMT1L SPTBN1 CYLD ARHGAP5 ARHGEF40 ZNF446 CENPB LEMD2 RBM26 LILRB3 SRRM2 PRDM1 KIF5B RBM6 SLC9A1 MACROH2A1 SNX5 STT3B SORT1 TCF20 FXR2 KHSRP FXR1 TSLIG2 MARK3 NFIA WDR11 FAM234B LSP1 GPATCH2 ZGPAT ERBIN NAB2 STOML2 JOSD1 PSMD1 WDR55 BCAR1 SASH3 SPECC1 HTT NACA IMPDH2 BAZ1A DTNBP1 ARRB1 NR2C2 ZNF22 CAPZA1 NRBF2 VPS35 ZZEF1 CCNY TNFAIP3 CCDC88A SPG11 F11R TREX1 SEL1L ABLIM1 ZDHHC5 GTPBP1 TAOK3 CCNYL1 EEF1AKMT1 IKBKB SRCAP ARAF ZFP36L2 GOLGA5 RABGAP1 PIK3C2A CD44 CIC POLR3C SMARCA5 EPS15 PRPF38A UBE2J1 TP53INP1 FNDC3B CHCHD3 RBM17 CHD4 PLXNC1 PPP1R10 POLR2A MCMBP EIF6 ANAPC1 ARFGAP3 MAP3K20 DNAJC5 ATAD1 DEPTOR ERGIC3 DDB2 CDK17 CCAR2 PSD3 RASSF3 PFKP KSR1 TLE4 TFPT SND1 CDK13 SCAMP3 OXSR1 BBX DGAT1 MATR3 IFNAR2 H1-3 RAPH1 PSEN2 LST1 MSH6 NUMA1 FGD5 TOP2A SUZ12 CBX5 PIAS1 PLCL2 COL19A1 WDHD1 RSL1D1 PEBP1 KPNA2 PAGR1 AGO2 DDX55 FGR RAB11FIP1 PRR12 RB1CC1 BORCS8 PEAK1 IFNGR1 FAM177A1 DENND3 C1orf52 TOR1AIP1 DENND4B RPRD1B IFIT3 TRAPPC10 MAP2K2 HNRNPL GRAMD1A WDR20 ARHGDIB ALDH1A1 GOLGA1 FLII UBAP2L SLC7A6OS TRPM7 HNRNPC KIAA0930 EIF4ENIF1 ARID3A DPF2 CEP170 NCOR2 UBTD1 ZNF217 UBE4A SCLT1 ZFYVE26 GTF3C2 MAPRE1 OSBPL2 BABAM1 PACS1 DCP2 CRTC1 PDXDC1 RPS6KA1 ZSWIM8 SUMO1 ZC3H14 ANP32B MIB2 KCNAB2 SLC38A12 GGA2 RIPOR1 DOCK1 PRKRA POC5 TTYH3 PANK2 MCM3 THOC1 RPAP3 RAF1 ATG2B ZBTB1 PRRC2A SUPT16H RPS14 BAG4 SMG1 WDR81 RCSD1 DEPDC5 STAM SH3BP1 PKM SLAIN2 PRAM1 NEMF ANXA1 CSNK1D PAN3 SRRT WWC3 EBAG9 MYBBP1A TTC7A MYADM SLC12A6 GYS1 CD2AP STAT4 EFHD2 CDC42EP4 RPS6 BRPF1 BLOC1S3 DDA1 PLEKHM1 LASP1 SYTL3 STK26 MTRES1 CCDC88B PIP5K1A CDC5L SDE2 PHKB HIVEP3 TFEB CWC22 LAMTOR1 CASS4 ZYX VPS26A CORO7 DEK NUP214 NUP93 DNM1L TRAPPC12 BCAS3 HDLBP MICAL3 PTPN12 EFTUD2 MIEF1 GPCPD1 BLTP3A EPS8 APPL1 SIPA1 CD300A MTA3 NCAPD2 ZBTB21 RIPK2 LARP7 CNNM4 PCNT SLC17A5 ZC3H4 ACBD5 SUDS3 MKI67 TP53BP1 KIF16B ABL2 RELB WDTC1 SAMD1 HDGFL2 CCDC9B EPRS1 TIMELESS SEC16A DDX17 NDE1 GUCY1A1 FBXW9 GSE1 GPRIN3 SH3KBP1 ENSA ALS2 EHBP1L1 DDX41 TBC1D2 COPA MIDEAS CERT1 BYSL RIOK3 FGD4 CMTM3 REEP4 SLC35F6 PCTP DDX1 TRIM56 SMARCA4 RBBP6 MAST3 FGD6 TOX4 DTX3L ATXN7L3 MFSD6 DENND1B BRAF DOCK7 VSIR AFF4 FBXL20 COPB2 STEAP3 MYH9 ZEB2 GPKOW AP1AR HECTD4 ARHGEF6 PELO SMG5 QSER1 ELMO2 SLK DOCK4 EPS15L1 PDE4A IL1A FOXN3 NSF SNRK TOMM22 KMT2D ALKBH5 FNDC3A GEMIN5 CLIP1 ZNF638 LRCH3 MINDY1 TBC1D1 SF3B1 SUB1 SAAL1 PEX14 NIPBL USP9X LIMD1 ANKRD13D RAB14 TJAP1 SRP72 CLN6 TELO2 DAB2 NIBAN2 GORASP1 CTPS1 EIF3D RAPGEF6 RBM33 HNRNPA2B1 ALDOA RAB8A PIEZO1 NES SMARCC1 PCF11 HNRNPK RBM27 GABPA DOK1 DOCK10 DIDO1 PLCL1 STK3 TBC1D9B RIC1 YJU2 RETREG3 HMGN1 MYO9A WDR77 PRMT3 SRSF11 STRN SORBS3 DYNC1LI1 RPGR NCBP2 FBXO38 ALAD MCRIP1 HGSNAT CCDC86 ABRAXAS2 DDX42 ATXN2L MKRN2 TNIK MARCKS CARMIL1 APBB1IP CLASRP PDIA6 SAMHD1 USP6NL ARPC5 KIDINS220 TAF15 CMKLR1 MRC2 SNRNP27 PDS5B PIK3R5 LARP4B DDX5 SUN2 OSBPL8 KAT7 TRRAP CYFIP1 PPP2R5D RNPEP DDX54 HEXIM1 SMARCAD1 NFIL3 SELPLG PAK4 SLC2A13 TCEAL3 DOCK2 CBX3 CRTC2 PHF6 USP14 MICALL1 PCDHGC3 NEK3 FUNDC2 ADRM1 LILRB1 REEP3 EBF2 MACF1 VPS50 WDR4 EREG ZNF740 PNISR EIF2S2 EML4 RING1 ATG16L1 NRDC TSC1 HMGN3 NSUN2 RAB7A FNIP1
Column: Table_3.xlsx-vs_LPS_ctrl-Unnamed_4
Caption: 4 replicates in one condition, with more than 5,400 sites for each condition ( **Supplementary Table 3**)  Click here for additional data file

Paper: PMC8045971
